Paper: PMC6019705
Source: Rummagene, which extracts columns of genes from supplementary tables. Genes are given as human symbols even where the study used another organism, and not in the table's order.

Column: 12884_2018_Article_1899.nxml--Unnamed_0
Caption: The median and interquartile ranges of the cord blood cytokines are represented in Table **3**  Cord blood cytokine concentrationsIL1αDHAPlaceboIL1βIL2IL4IL5IL6IL8IL10IL12p70IL13IL15IL17IFNγMPC1TNFαTNFβ
Genes (10): CXCL8, IL10, IL13, IL15, IL17A, IL2, IL4, IL5, IL6, MPC1
